Paper: PMC4710172
Gene lists read by software from the paper's tables and supplementary files (Rummagene). Names were converted to human gene symbols, whatever the organism studied; row order is not kept.

Column: v1.xml-Table_1-NFAT
Genes (5): NFAT5, NFATC1, NFATC2, NFATC4, NFATC3
